Paper: PMC5863031
Source: Rummagene, which extracts columns of genes from supplementary tables. Genes are given as human symbols even where the study used another organism, and not in the table's order.

Column: mmc4.xlsx-CHIP_libraries_used-Factor
Caption: Table S3. ChIP Datasets Used in This Study, Related to Figures 4 and 5A list of the datasets used for ChIP analysis and their accession codes
Genes (5): SOX2 NANOG POU5F1 KLF4 CTCF
